Paper: PMC2822734
Gene lists read by software from the paper's tables and supplementary files (Rummagene). Names were converted to human gene symbols, whatever the organism studied; row order is not kept.

Column: 1755-8794-3-1.nxml--Gene
Caption: have been associated with each gene (Table 4 human, table 5 mouse, and table **6**)  Selected Human-Mouse Phenotype OverlapNPC1L1NKX2-5OPRM1HOMER1INSL3STAT6EN2HSD11B1MSH3CRB1CHRNA7INHASLC6A3CYP11B2PTPN22
Genes (5): HLA-DQB1, ACE, DRD2, PPARG, APOE

Column: 1755-8794-3-1.nxml--Gene_1
Genes (5): NOS3, VDR, CYP17A1, MTHFR, ADRB2

Column: 1755-8794-3-1.nxml--HUGO_Gene_Sym
Genes (40): GNB3, IL13, NOS3, HNF4A, TP53, PSEN1, CD14, LEPR, PPARG, CTLA4, EGFR, PTPN22, ADRB3, ADIPOQ, HLA-DQB1, CAPN10, ADRB2, DRD4, HLA-DQA1, BRCA1, DRD3, CFH, TCF7L2, IL1B, ADD1, MEFV, FABP2, HLA-DRB1, CYP11B2, APOE, HFE, HTR2A, SPINK1, AGT, ACE, CCR5, SLC6A4, DRD2, AGTR1, CFTR

Column: 1755-8794-3-1.nxml--Human_Ortholog_Gene_Sym
Genes (38): HSPA1A, ADORA1, GAP43, ABCA2, B2M, ABCC2, GRIN1, DUSP1, GADD45A, BCL2, ABI2, CAPN10, IGBP1, ASIC2, FOXO1, ICAM1, BRCA1, ACACA, ERCC4, EPO, ADARB1, ADAD1, APOC1, CCR4, ADAM23, BAX, AKAP1, GATA1, BMP1, FCGR1A, F5, A4GALT, CASP1, HOXA1, AGER, E2F1, ACADS, ADIPOQ

Column: 1755-8794-3-1.nxml--Human_Gene_Sym
Genes (15): CHRNA7, CYP11B2, INHA, NKX2-5, INSL3, HOMER1, CRB1, PTPN22, NPC1L1, MSH3, OPRM1, EN2, HSD11B1, STAT6, SLC6A3
